Source: Rummagene, which extracts columns of genes from supplementary tables. Genes are given as human symbols even where the study used another organism, and not in the table's order.

Genes (10): ACKR2, DIO3, UBA7, C3, C6, C4A, C5, MAB21L3, C7, DIO2
Column: FBA2-5-199-s002.docx-0-ID; FBA2-5-199-s001.xlsx-ASV_abundance_table-seqs
Caption: high‐quality clean reads. A summary of the sequencing data quality is provided in Table **S1**  Appendix S1: Supporting Information  Click here for additional data file

Paper: PMC10158626
